Paper: PMC10806268 (part 147 of 167)
Source: Rummagene, which extracts columns of genes from supplementary tables. Genes are given as human symbols even where the study used another organism, and not in the table's order.

Column: mmc5.xlsx-h_all_v2022_1_Hs_symbols-Unnamed_918
Genes (174): ADIPOQ, AMBRA1, ANO1, ARID4B, ASAH2, ASIC1, ATP5F1A, ATP5MK, ATP6V0A1, BCCIP, BGN, BMPR1A, BST2, C1RL, C21orf91, CABP1, CALB2, CALM3, CASQ2, CCHCR1, CCL3, CD19, CD3E, CD5, CDC45, CDK15, CEP192, CHMP1B, CHMP7, CHRD, CLDN1, COL4A1, CPLX3, CREB3L3, CRIPTO, CTSF, DBNDD1, DDR1, DNAJC1, DOC2B, DPF2, DPH6, FA2H, FAM13B, FBH1, FBXW7, FCGR3B, FOXP3, GMNN, GPRC5B, H2BC6, HLA-C, HS6ST1, HSP90B1, IFNGR1, ISL2, JPH1, KIAA0319, KIF3B, KIRREL1, KLF3, LGMN, LHX9, MEGF11, MGARP, MINK1, MLXIPL, MSH2, MTA2, MTMR2, MUC1, MX2, MYO1G, MYO9A, NEDD9, NEFL, NEURL1, NHERF1, NKD1, NKX3-1, NMRK1, NR1D1, NR1H4, NRL, NT5E, NTF3, NUDT4B, OASL, ODAM, OR10C1, OR2A5, OR4K15, PAK3, PAX8, PCK2, PDGFRA, PDLIM4, PGR, PHACTR4, PIK3R1, PKP2, PLA2G4C, PLAC8, PPP2R1A, PPP2R5D, PRKG2, PRLH, PSENEN, PTGER1, PTK2, RAB29, RBL2, RECK, RHOT1, RNF103, ROCK1, ROCK2, RPL4, RPS14, RPS9, RPTOR, SAFB2, SELL, SEMA7A, SERPINF2, SHANK1, SKI, SLC12A4, SLC1A4, SLC2A1, SNAI1, SNRPA, SNRPD2, SOCS1, SOCS5, SPARC, SPATA2, SPRR2B, SPTBN4, SPTLC2, SRPK2, STX18, STXBP5L, SUMO3, SUPT6H, TACR1, TBX3, TEX2, TFAP2D, TGFBR1, TLN1, TLR1, TMEM106B, TNFSF15, TOMM70, TREM2, TRIM21, TRIM43B, TRPM2, TSC22D1, TSPYL5, TSSK1B, UBASH3B, UBE2Q1, UBR5, VNN2, WNK2, WNT11, WRNIP1, ZAR1L, ZBTB7B, ZIK1, ZNF207, ZNF253

Column: mmc5.xlsx-h_all_v2022_1_Hs_symbols-Unnamed_919
Genes (173): ABHD14B, ACTN3, ADIPOQ, AJAP1, AKAP5, AKR1C3, ALDH1A2, ANTKMT, AP4M1, ARMC10, ATOH1, ATP5IF1, B3GALNT2, BFAR, BMP2, BRINP2, BTG2, CACNB4, CCL5, CD28, CD38, CD3G, CD68, CD70, CDC42, CDHR1, CHD7, CLOCK, CNOT6, CUL3, DNAJB11, EEF1E1, EOMES, EXOC6, FBXW7, FZD5, G3BP2, GABRQ, GAL, GORASP1, H2BC9, HAP1, HDAC3, HLA-E, HNF1A, HPF1, IFNGR2, IFNK, IL23A, INTS3, KDM7A, KIF23, KNDC1, LDB2, LEPR, LRP8, LTB4R2, LYAR, MAGI2, MAIP1, MAS1, MED22, MEGF6, MEPCE, MFSD2A, MMEL1, MS4A1, MSX1, MTHFD2L, MYD88, MYO9B, NCF1, NEUROG3, NF1, NHLRC3, NMB, NOD2, NOG, NPS, NR4A2, NRXN1, NTF4, NUMA1, ODAD2, OGT, OPRK1, OR2I1, OR8J3, PCK2, PDCD1, PDCL3, PDE5A, PEG3, PHB1, PHF10, PHF21A, PI4K2B, PI4KB, PIAS1, PIK3R3, PLA2G10, PLA2G1B, PLA2G2A, PLEK, PLN, PLPP2, PLS1, PODXL, POLR2D, PPARG, PPP2R1B, PSEN1, PSMA2, PSMD8, PTGER2, RASAL1, RDH16, REST, RFX7, RGMA, RIC8B, RP1, RPL5, RPS10, RPS15, RPS27L, RPS6, SEMA4D, SEMA7A, SEPTIN7, SERPINE1, SLC13A1, SLC1A5, SLC2A2, SLC5A4, SLIT3, SNCB, SNRPA1, SNRPD3, SNX3, SOCS1, SORCS2, SOST, SPI1, SPIRE1, SPRR2D, SRY, SVIL, TACR3, TBX22, TEK, TGFBR2, THOC1, TLR1, TLR2, TMEM165, TOR3A, TRAF2, TRIM37, TSC1, TXNDC12, UEVLD, ULK4, VNN1, WAC, WASF1, WNT16, WNT2B, YBX2, ZFP36L1, ZNF350, ZNF830, ZNRF1

Column: mmc5.xlsx-h_all_v2022_1_Hs_symbols-Unnamed_920
Genes (172): ACSM5, ACVRL1, ADIPOR1, ADTRP, AKR1B15, ALMS1, AMOTL2, AMZ2, APLN, ATG9A, ATP13A3, ATP2B4, AVPR1A, BCL11B, BMP4, BMPR2, BTC, BTG2, CAD, CALB1, CALY, CARD14, CBLB, CCL28, CCL7, CDC14B, CDK5R2, CTTNBP2, CYRIB, DACT1, DDRGK1, DIXDC1, DNAJC7, FBXL20, FBXW7, FIGN, GAL, GHRL, H2BC10, HAMP, HERC1, HLA-G, HMGB1, HNF1B, HOPX, HSD17B6, IFIH1, IFNW1, IGSF9, IL33R, IRS2, KCNG4, KRTAP10-8, LAMTOR3, LHCGR, LIPG, LMO4, MAEL, MAGI1, MAP1LC3A, MAPK7, MC1R, MED31, MEGF8, MSC, MSX2, MXI1, MYLK3, MYO10, MYO1C, NAT8, NDEL1, NDUFA12, NDUFA13, NEO1, NFATC2, NMBR, NME5, NPEPPS, NPLOC4, NR1H4, NRXN1, NTRK1, NUP98, OLAH, OPRL1, OR2A2, OR8J2, PARP10, PARP6, PBRM1, PCM1, PDP1, PEF1, PEX13, PINK1, PINX1, PKD1, PLA2G2A, PLA2G5, PLP1, PLPP1, PLPP7, PLSCR1, PLXNA1, POLR2G, PPP3CA, PRKACA, PRKD1, PRKN, PROP1, PSMA4, PSMB4, PSMD9, PTGER4, RECQL5, REL, RELA, RFC1, RHNO1, RIPK1, RNF14, RP2, RPL6, RPS11, RPS15A, SF3B5, SFTPA2, SGPL1, SHMT1, SIDT2, SIX4, SLAMF8, SLC15A1, SLC1A6, SLC25A3, SLC2A4, SLC4A7, SLC5A5, SNCA, SNRPB, SNRPE, SOST, SOX2, SPAG11A, SPP1, SPRR2E, ST18, STAT1, TAF1, TBXT, TDRD12, TECR, TERT, THBS1, TLR2, TLR3, TMSB4Y, TNFRSF12A, TOMM7, TOMM70, TREM2, TRIM39, TTBK1, USP15, USP31, VIPAS39, VPS4B, WASHC5, WNT9A, XPO4, ZFP36L2

Column: mmc5.xlsx-h_all_v2022_1_Hs_symbols-Unnamed_921
Genes (166): ABHD8, ACTN3, ADIPOR1, AOC3, APOE, ASIC3, ATP6AP1, AVPR1B, BAG3, BCL2L1, BLOC1S4, BPI, BTRC, CABP4, CACNB4, CAV1, CBL, CCDC91, CCKBR, CD27, CD6, CD74, CDC25B, CELF4, CHAC2, CXCL6, CXCR4, DDX21, DUSP22, ESAM, FAM20A, GNG12, GOLGA6B, GOLGA8S, HAND1, HAUS2, HAVCR2, HS3ST6, INO80B, IRAK4, IRX3, KIF14, KIF26B, KRTAP4-4, LARP6, LBX2, LIFR, LRRC7, MAGT1, MAPK11, MAPK12, MAPKAP1, MARCO, MC2R, MED31, MEGF9, MFSD2A, MRPL33, MT3, MTMR9, MXD3, MYB, NAIP, NCOR1, NF1, NFATC4, NLGN3, NME1, NR1H4, NR4A2, NRXN2, NTRK2, NUP35, OPRM1, P3H1, PAM, PARN, PDCD2, PDE5A, PDGFRB, PER1, PGAM4, PHYH, PIH1D1, PIR, PKD2, PLA2G4A, PLAG1, PLP2, PLPP2, PLXNA2, POLR3B, PPFIA2, PRDM1, PRKACG, PROX1, PSMA6, PTGFR, PTPRC, RELA, RELN, RNF138, RNF150, ROCK2, RPGR, RPL14, RPL7, RPRD1A, RPS13, RPS16, S100G, SEMA7A, SERPINA3, SERPINF1, SGTB, SH3GLB1, SIM1, SLC15A2, SLC1A7, SLC2A5, SLC4A8, SLC6A1, SMURF1, SNAI2, SNRPB2, SNRPF, SORL1, SOX4, SPHK2, SPINK7, SPRR2F, SPTLC3, ST8SIA4, STAT3, STK40, STYX, SYT1, TAF1, TAF9, TAOK3, TCF3, TFAP2B, THBS4, TLR3, TLR4, TMEM14B, TMEM59, TNFSF12, TPGS1, TRA2B, TRIM27, TTBK1, TTN, TYRO3, UBL7, WAC, WASHC3, WASL, WNK1, WNT4, WNT9B, YTHDC1, ZBTB7A, ZG16, ZNF540, ZNF764

Column: mmc5.xlsx-h_all_v2022_1_Hs_symbols-Unnamed_922
Genes (163): ABCB11, ABHD5, ACTB, ACVR2B, ADAM9, ADGRB1, AGPAT5, ALG8, AP3B1, ATP5IF1, ATP6AP1, AURKB, AZU1, BAG4, BCL11A, BCR, CALCA, CAV3, CBL, CBLB, CD247, CDC123, CDC42, CDCA8, CNTNAP1, COL4A5, CXCL11, DCDC2, DEDD, DIRAS2, DLEC1, DLG5, DTNBP1, DYNC1LI1, EID3, EIF4ENIF1, ENPP1, ENY2, EXOSC3, FBXO41, FIGN, GADD45GIP1, GALNT11, GMNN, GOLGA8J, GPR20, GTPBP1, H2BC4, IGF1R, IL17REL, IMPACT, INSIG2, IRX1, KCNB2, KIF23, KYNU, LATS1, LGR4, LRRC8A, MAEL, MC3R, MRPS25, MST1, MTNR1B, MYBL1, MYDGF, NARS1, NAV3, NCAM1, NCOR2, NDC1, NDFIP2, NEIL1, NF2, NFE2, NLGN2, NME2, NR2F2, NTN1, NTRK3, OAT, OPN1MW2, OSBP, OTOF, PARP9, PAWR, PCNA, PDCD2, PDE2A, PGR, PI4KB, PKHD1, PLA2G5, PLPP3, PLXNB1, PMPCB, POMC, PPP1R9B, PPP2R2A, PPP2R3C, PPP3CA, PRKAR1A, PRKN, PSMD10, PTH, PTPRD, RAB4B, RELB, RFX3, RIPK1, RIPOR2, RPS14, RPS17, RPS3, SAXO6, SEMA3B, SEMA5B, SERAC1, SFRP2, SHARPIN, SHMT2, SIM2, SLC11A1, SLC16A1, SLC23A2, SLC2A1, SLC3A1, SLC6A2, SLITRK2, SMARCD3, SNCA, SNRPC, SNRPG, SOX11, SOX9, SPAG6, SPRR2G, SRI, STAT5B, SULF2, SULT1C3, SUPT6H, SYNJ2BP, SYT17, SYT4, TAF2, TBX20, TCF7, TCIM, THY1, TLR4, TMEM63A, TNFRSF1B, TUBB6, UBA52, UBASH3B, UBE2Z, USP13, USP45, WT1, ZBTB7A, ZNF570, ZNF655

Column: mmc5.xlsx-h_all_v2022_1_Hs_symbols-Unnamed_923
Genes (162): ACER3, ACTG1, ACTR6, ADAM9, ADAMTS1, ADIPOR2, AJUBA, ANGPT4, ANLN, ARHGAP11B, ARHGEF10L, ASPA, ATL1, ATP6V0B, ATP6V1G1, ATP8A2, BAG3, BECN1, BST2, CALB1, CASP8, CBFB, CCNJL, CD4, CD9, CDC25C, CLEC6A, CSNK1G1, CST7, CXCL5, DCUN1D2, DDX19A, DUSP22, EGFL7, FZR1, GNA14, GOLGA8T, GORAB, GPR65, GPRC5B, GSKIP, H2BC17, HECW2, HGS, HSD17B6, INAVA, ING4, INSIG2, ITGA8, KCNK4, KCNQ5, KIF20B, KIF2B, KLC4, KLF4, KRTAP10-6, LAMTOR3, MANF, MAP2K1, MC5R, MED12, MEIS3, METTL17, MGARP, MKKS, MLLT3, MOV10L1, MTNR1B, MTPAP, MTRF1, MUC1, MYBL2, NABP2, NCBP1, NFATC2, NFE2L1, NODAL, NSFL1C, NUBP1, OR2A7, OR52P1, ORAI3, OTC, PAX2, PELI1, PID1, PIDD1, PIN4, PITX1, PLA2G4A, PLXNB3, PMEPA1, PML, POGLUT2, PPIA, PPY, PRKAG1, PSEN1, PSMB10, PTGS2, PTPRZ1, QKI, REST, RFX5, RGS10, ROR1, RPGRIP1, RPL7A, RPS18, RPS19, RPS6KA2, RUNX2, SAR1B, SCIN, SEC11C, SEMA6A, SERPINB12, SERPINF2, SESN2, SIX6, SLC15A2, SLC17A1, SLC2A2, SLC3A2, SLC6A3, SMC6, SMO, SMYD2, SNRPD1, SNRPN, SOD1, SOX11, SP100, SPHK1, SPRR3, SRF, STAT6, STX7, SYTL3, TACR1, TAF4, TBC1D13, TBKBP1, TCF7L2, TGFA, TIAM1, TNK1, TPGS1, TRAF2, TRAPPC12, TRIM24, TULP1, TUT7, UBASH3B, UBB, WNT16, XRCC2, YBX3, ZEB1, ZNF335, ZNF589, ZNF593

Column: mmc5.xlsx-h_all_v2022_1_Hs_symbols-Unnamed_924
Genes (164): ABCC10, ACLY, ACVR2A, ACVRL1, AGRN, AKR1C3, ANGPTL4, ASCL3, ASF1B, ASS1, ATP5MF, ATP6V0E1, ATP7A, AVPR2, BAX, BCAP29, BCAS3, BRCA2, BRCC3, CAMK1D, CAPG, CCNA2, CD46, CD5, CD55, CDC42, CHMP4C, CHMP6, COPS3, CPLANE2, CX3CL1, DALRD3, DIABLO, DMRTC2, DNAAF2, DNAJB11, DUSP22, EIF2AK3, EIF5B, ELOVL6, GAS7, GOLGA8K, GPR108, GPR137B, H2BC21, HACE1, HAP1, HDAC4, IL20RB, ITSN1, KIF15, KLHL14, LEF1, MACROH2A1, MAGEC2, MAP2K2, MARCO, MBTPS2, METRN, MMGT1, MSTN, MUSK, MX1, MYC, MYPN, NCF1, NCF2, NCOR1, NEURL1, NFE2L2, NOP2, NUMB, OGFOD2, OR51G2, ORC1, OXCT1, PAX3, PDE3A, PDGFA, PEF1, PENK, PHIP, PIGY, PITX2, PKM, PLA2G5, PLCG1, PLXNA1, PPARD, PPP1R15B, PRDM6, PRKCA, PSMD11, PSRC1, REC8, RFX1, RGMA, RGS12, RHBDD1, RHNO1, RING1, RMDN1, ROBO4, ROR2, RPL8, RPS19, RPS25, RPS27L, RPS7, RRM2, RUNX1, SAFB2, SEPTIN5, SETD5, SGTA, SIRPG, SIX1, SLC2A3, SLC34A1, SLC35C1, SLC4A1, SLC6A4, SLPI, SMN2, SNAI1, SNRPD2, SOCS1, SOCS6, SORL1, SP1, SPI1, SQSTM1, SRC, ST6GAL1, STEAP4, STRADB, STX4, SUCNR1, SYT3, SYTL4, TAF1, TAF4B, TAL1, TDO2, TGFA, TGFB1, THOC5, TIE1, TNFRSF14, TRADD, TRAF6, TRAT1, TRIM5, TUBD1, TWIST1, UBC, VPS4B, WNT16, XRN1, YBX3, YY1, ZBTB7B, ZEB1, ZNF598

Column: mmc5.xlsx-h_all_v2022_1_Hs_symbols-Unnamed_925
Genes (163): ABCB11, ABCC8, ADAM9, ALG1, AP1AR, AP5S1, APIP, ART3, ATM, ATP1A4, ATXN7L3, BANK1, BBIP1, BCL3, BCLAF1, BMP15, BRSK2, BTBD10, BZW1, C1QA, C3AR1, CACNA2D4, CALCB, CCNB1, CD28, CD5L, CD83, CDC16, CDH1, CHID1, CLIP1, CLSPN, COPS2, CYB5R4, DARS2, DCAF16, DCTPP1, DDR2, EIF1AY, ELOA2, EOMES, EVPLL, FAM20C, FEZ1, FSD1, FXYD7, GOLGA6C, GOLPH3, GPR65, GPRC5D, GRWD1, H3C1, HAND2, HVCN1, INTS13, KIF17, LACRT, LEF1, LRRK1, LY6D, MACROH2A1, MASTL, MBD3, MIB1, MYADM, MYBL2, MYCL, MYH3, NCK1, NEUROD4, NFKB1, NGF, NKD1, NKD2, NOS2, NR1D1, OAZ1, OR51E2, OR51T1, ORC2, OXT, PARD6A, PAX5, PCK1, PCSK1, PDE3A, PDE3B, PDYN, PIK3R3, PITX3, PLA2G2A, PLAGL1, PLCG2, PLCXD1, PLOD3, PMEPA1, POU3F2, PPARG, PPP1R14D, PPP2R1A, PPP2R2B, PRKCB, PRKX, PRTN3, PSEN1, PSMC2, PSMD12, PTEN, RAPGEF2, RFX2, RGPD3, RHEB, RIPK2, RNF216, ROGDI, RPL9, RPS20, RPS27A, RTN4, SAP30L, SBDS, SECISBP2, SEPTIN4, SETD4, SHANK3, SIRT6, SIX3, SIX4, SLAMF8, SLC19A1, SLC2A4, SLC4A2, SLC6A6, SNRPD3, SOS1, SP3, SPINK1, SRF, ST3GAL1, STAT1, SULT1A4, SYTL5, TAF5, TAF7, TBCD, TCEAL7, TCF12, TGFB2, TIMP1, TMBIM6, TNFSF12, TNKS, TRADD, TRIM55, TUBB4B, TXN, UBA1, UCHL5, VAMP8, VRK3, YTHDF2, ZCCHC3, ZIC1

Column: mmc5.xlsx-h_all_v2022_1_Hs_symbols-Unnamed_926
Genes (162): ACKR3, ACTL6A, AJUBA, ALG12, ALPG, ARHGEF10, ATP2B4, ATP6V0B, ATP6V1E2, BABAM2, BBS2, BLM, BLOC1S4, BRCA2, C1QBP, CCND2, CCNL1, CD33, CD34, CD6, CD80, CELF4, CHFR, CLCA2, CLDN18, CLOCK, CPEB1, CRBN, CRIM1, CUTC, CYSTM1, DDX39B, DGCR8, DIXDC1, DPYSL5, DRC1, DUSP22, DYNC1LI1, EIF3F, EIF4A3, FANCI, FCN3, FGF18, FXYD6, FZD1, GGTLC2, GHRL, GOLGA6D, H2AX, H3C4, HELZ2, HERC3, HIP1R, HLA-B, IP6K2, ITLN1, KLF4, KLHL42, LIN28A, LST1, MAP1S, MED1, MEP1A, MIEN1, MOSPD1, MSRA, MYC, MYCN, MYH7, NADSYN1, NDUFV1, NEDD4, NFKBIA, NGFR, NHERF1, NMD3, NODAL, NOS3, OAZ2, OR4P4, OR51A4, ORC4, OXTR, PALB2, PARG, PAX6, PCID2, PDE4A, PDGFB, PEX7, PI4K2A, PINK1, PKNOX1, PLA2G4A, PLXNA2, PLXNA3, PPP1R2, PRDM14, PRKRIP1, PRL, PSEN2, PSMC3, PSMD13, PTTG1, PUM1, RFX3, RIOX1, RIPK1, RIT2, RPL12, RPL23, RPS21, RREB1, SAA1, SCYL3, SEMA7A, SFMBT1, SHANK1, SLC20A1, SLC25A21, SLC2A5, SLC5A1, SLC6A7, SMPD1, SNRPE, SNX9, SOCS1, SOD2, SOS2, SP100, SPATA6, SPINK2, SPOCK2, SPRTN, ST3GAL2, STATH, STMP1, STRIP1, SYK, SYT13, TAF6, TAF9, TBC1D8B, TCF15, TCP1, TFF1, TGFB3, TLR9, TMSB10, TNF, TNFRSF18, TPCN1, TREM2, TRIM63, TRPM2, TYR, UCHL1, VAMP4, XRCC6, ZDHHC7, ZIC3, ZNF556

Column: mmc5.xlsx-h_all_v2022_1_Hs_symbols-Unnamed_927
Genes (165): ADAM17, ALPI, AMIGO1, ANAPC5, ANKH, ATAD1, ATAD3A, ATP6V1G2, ATXN7, AXL, BCL6, BECN1, BIRC7, BLK, BMF, BOK, BUB1, CAV1, CBL, CD63, CD86, CD8A, CDA, CFAP44, CHMP7, CHTF8, CNOT12, CNOT9, COX5A, DERL2, DIP2B, DOCK7, DRG1, EXOC4, EXOSC4, FGF16, FOXD4L6, FRMPD3, FXYD5, FZD3, FZD4, GAL, GCC2, GLRX5, GOLGA8M, H3C3, HDAC10, HERC2, HLA-A, ING4, IRS2, KCNAB2, KCTD17, KEAP1, KIF20B, KNL1, KRTAP1-1, LCMT1, LURAP1, MEP1B, MOB3B, MRAP, MST1, MUL1, MYD88, MYF5, MYH8, MYOCD, MZB1, NAA38, NAT10, NDUFA13, NELFCD, NFE2L2, NHLH2, NKX2-1, NLGN3, NOG, NOTCH1, NRG1, NRXN3, NUDT9, ODAD1, ODC1, OR4C15, OR51A2, ORC5, OTUD7B, OXR1, P2RX1, PAX9, PCGF2, PDE4D, PDZK1, PEX13, PEX5, PIAS4, PICK1, PIK3R4, PKD2L1, PKP4, PLAG1, PLCB2, PLCE1, POLR3D, POU4F1, PPP2R2C, PPT1, PRKACB, PRR5, PSME1, RFX4, ROCK2, RPL18, RPS23, RRAGC, RUNX2, S100A13, S1PR5, SAP30, SAR1A, SECISBP2L, SEMA3G, SHMT2, SLC20A2, SLC3A1, SLC5A2, SLC6A8, SLC7A7, SMURF1, SNRPF, SORBS2, SOS1, SPARC, SPINT1, ST14, ST3GAL4, STAB2, STC1, SYNJ2BP, TAF7, TARBP2, TBC1D7, TGFBI, TGFBR3, TIGAR, TMED9, TNFAIP3, TNFRSF11A, TNFSF14, TONSL, TSG101, TSLP, TWSG1, UBE2A, UBQLN4, UFD1, UQCC3, USP35, VPS16, WEE2, WNT3A, ZMAT4, ZNF354A, ZNF554

Column: mmc5.xlsx-h_all_v2022_1_Hs_symbols-Unnamed_928
Genes (162): ABCG2, ABRAXAS1, ADIPOQ, AJUBA, ANAPC7, ARHGEF5, ATG5, ATP5F1A, ATP8B1, ATXN1, AVP, AXL, B2M, BECN1, BFAR, BMP7, BMPR1A, BRSK1, BTRC, BUB1B, C5AR1, CARTPT, CASS4, CAV1, CAV3, CBLB, CCNE1, CD244, CD8B, CDK1, CDK16, CLIC5, CST7, CTNNBIP1, CYCS, DDX4, DGKZ, DLG5, DUSP22, DYRK3, EIF4A3, ETNK1, ETNK2, ETV7, FIS1, FKRP, FOXD4L5, FOXL2, FOXP2, FXYD4, FZD6, GADD45B, H3C6, HAUS8, HESX1, IRGC, KLF3, KLF5, KLHL8, KNDC1, KNSTRN, KRTAP24-1, LCMT1, MAD2L1BP, MAP3K7, MET, MLXIPL, MME, MRNIP, MRPS7, MT3, MTARC1, MYF6, MYO18B, MYO1A, NAT10, NEMF, NFIB, NFRKB, NINJ1, NLK, NOD2, NOS1AP, NPY, NRG2, NRP1, NUP107, OGDH, OGFOD3, OTX1, OVOL2, P2RX3, PAGR1, PAPSS2, PARP16, PBX1, PIAS1, PIWIL1, PLAGL1, PLXNB1, PORCN, POU4F2, PPP3R1, PRKAA1, PRKCA, PRKCD, PRLR, PSMD10, PSME2, PTCD2, PTK2, PTPA, RAB39A, RFX5, RPL19, RPS24, SAMSN1, SCTR, SEPTIN2, SERPINA7, SFXN1, SHC1, SLC25A1, SLC3A2, SLC5A7, SLC6A1, SLC6A9, SNCA, SNRPG, SNX4, SOX4, SPATA2, SPINK2, SPP2, STK3, TATDN1, TBX4, TCF21, TCTN1, TGFBR1, TGIF2, TGM2, TJP1, TLCD3A, TNFRSF10B, TNFRSF1B, TNFSF10, TNFSF11, TREM2, TSHZ3, TTLL4, UBASH3A, UBE2B, UGT2B4, VEZT, YIPF1, ZBTB16, ZDHHC2, ZFAND2A, ZFP36L1, ZFYVE1, ZMIZ1

Column: mmc5.xlsx-h_all_v2022_1_Hs_symbols-Unnamed_929
Genes (166): ABCG1, ACKR3, ACTL6A, ADAM9, ADGRG1, AEN, AMBRA1, ARHGEF10, ATF3, ATP1B2, ATP2C2, ATP5PO, ATXN7, BBS4, BICD1, BMPR1B, BNIP3, BORA, BPIFA1, BRCA1, BRIP1, CARMIL1, CASK, CASP2, CAV1, CDC23, CEBPB, CEMIP, CHCHD2, CHMP1B, CXXC5, DGAT1, DGKE, DOC2A, ENC1, ERAP1, FA2H, FAM8A1, FGF17, FOXJ2, FXYD1, GIMAP6, GPRC5B, GPRC5C, H3C11, H3C13, HAND1, JHY, KBTBD8, KCNK6, KIDINS220, KIRREL1, KLHL1, LEPROT, LHX9, LPCAT1, LRSAM1, LSG1, MAGED1, MAP2K4, MAPKAPK2, MELTF, METTL18, MICAL1, MLX, MORC4, MRPL19, MTAP, MVB12A, MYO6, NAT10, NCR2, NDNF, NEURL1, NFKB1, NKX3-1, NOD2, NOTCH2, NRG3, NRXN1, ODAM, OPRD1, OR2A4, OR2T2, OR4A5, OSBP, OTX2, OXSR1, P2RX4, PAPSS1, PBX2, PCK2, PCNT, PDCD1, PDE4DIP, PDE6G, PLAGL2, PLEC, PLXNB3, POU4F3, PPP1R7, PPP2R3A, PRKCE, PROC, PROS1, PSG9, PSRC1, PUS7, RFXAP, RIC1, RIN2, RNF2, RPL14, RPL22, RPL3, RPS25, RUNX1, SAPCD2, SERPINE2, SH3GLB1, SHISA5, SLC16A1, SLC22A1, SLC4A1, SLC4A8, SLC6A11, SLC6A2, SMPD3, SMYD2, SNRPN, SNX3, SOX9, SPAG9, SPINT1, SPOCK1, SRC, ST3GAL3, STAT1, STK4, SUMO1, SYDE1, SYNGAP1, SYVN1, TAF9, TARBP2, TBC1D3, TEK, TGFBR2, TH, THOC2, TIGAR, TLR4, TLR7, TNFRSF10A, TOMM70, TOP2B, TRIAP1, UGT2B7, UNK, USP13, WNT4, ZBTB17, ZBTB7A, ZFHX3, ZFYVE1, ZNFX1

Column: mmc5.xlsx-h_all_v2022_1_Hs_symbols-Unnamed_930
Genes (168): ACTG1, ADAMTS1, ADAMTS9, ADCY10, ANGEL2, ARGFX, B4GALT4, BACH2, BCL11A, BCL6, BNIP3L, CCN6, CCNK, CD19, CD33, CD99, CDC73, CDK13, CEP135, CHST7, CNTN2, CRB3, CRTAM, CTIF, CTSA, CYBRD1, DACT1, DCLRE1B, DDX56, DGKD, DIXDC1, EMC7, FERMT1, FEZ1, FGF16, FGF19, FOXQ1, FSTL1, FXYD3, FZD3, GCM1, GCNT4, GFPT2, GGNBP2, GHDC, GM2A, GNG12, GNPTAB, GSTO1, HCN3, IFIH1, ING4, JPH2, KHSRP, KLF7, LACRT, LAPTM4B, LHX9, MDC1, MND1, MNS1, MT-ATP6, MTRFR, MYO7A, MYOD1, NAIP, NDUFAF1, NEK1, NEURL1B, NFKBIA, NKX6-1, NLGN3, NONO, NOTCH3, NPEPL1, NRG4, NRXN2, ODAD4, OR2T5, OR4A16, OSBP, OTC, OXSR1, P2RX5, PAG1, PAIP2, PANK4, PBX3, PCM1, PCYOX1, PDE6H, PDE8A, PINX1, PIP4P2, PKNOX2, PLD1, PLN, POU3F2, PPHLN1, PPP1R3G, PPP1R8, PRKAA2, PSMD10, PSTPIP2, PTEN, PTPA, RAB4B, RAB8B, RBM15, RELN, RGN, RGS8, RILP, RIPK1, RIPK2, RNF112, RPH3AL, RPL27, RPL5, RPS26, RPS7, RPTOR, SCARF1, SCD, SELENON, SELENOT, SERPINB12, SERPINI1, SFRP1, SINHCAF, SLC22A3, SLC4A2, SLC6A12, SLC6A3, SLN, SMARCA2, SNAI2, SNAP29, SOX11, SPAG4, SPEF2, SPTBN1, SRC, SRP9, SSBP1, STAT5B, STK11, TACSTD2, TAF10, TCOF1, TEAD1, TEAD2, TERF1, TGFBR3, THAP11, THBD, TLR9, TP53, TP53RK, TRIP13, TUBA1C, TUBD1, TWSG1, TYR, UBR5, UCN, UGT2B10, USP36

Column: mmc5.xlsx-h_all_v2022_1_Hs_symbols-Unnamed_931
Genes (168): ABCC8, ACKR3, ACRBP, ALDH7A1, AMBRA1, AP1AR, AP3B1, ATF4, ATP6V0A1, B3GNT4, B4GALT3, BAD, BMPR2, BRCA1, C12orf43, CACNA1C, CASP3, CAV3, CBFA2T3, CCN3, CD164, CD27, CD36, CD40, CD47, CD83, CDC34, CDK5R1, CEP97, CHMP4C, CHMP5, CHRNA10, CLIC5, CLP1, COXFA4L2, CROCC, CYP26B1, CYP39A1, DGKD, DNAJC27, DOCK7, DPRX, ERRFI1, ESPL1, FADD, FGF18, GAL, GGTLC2, H3C8, HEATR5B, HNF1B, HOMER1, IGFBP7, IL27RA, IL33, IQGAP1, KDM2B, KIAA1549, KIF3B, KRTAP10-12, LMNB2, MBD3, MICALL2, MIP, MRAP, MT-ATP8, MTMR8, MVB12B, MYO7B, MYOG, NEK2, NFKBIB, NIF3L1, NLRP2, NODAL, NOS3, NR1H4, NR2E1, NRTN, OR14I1, OR4A15, OSM, OTUD7B, P2RX7, PAN2, PARD3, PCBD1, PCIF1, PCSK7, PDE2A, PDF, PDGFA, PDYN, PELI2, PENK, PIN1, PINK1, PIWIL2, PMAIP1, PPIA, PPM1F, PPP1R11, PPP2R5A, PPP6C, PRR5L, PSTPIP1, PTCH1, RAC1, RC3H2, RCN3, RMI1, RPL30, RPL6, RPS27, RPS8, RUNX1, SASH3, SCN5A, SELENOI, SELENOS, SH3RF1, SLC22A2, SLC23A1, SLC5A1, SLC6A13, SLC6A4, SLCO1C1, SLIT2, SMARCA1, SMARCA4, SP1, SP100, SRI, SRP14, SRSF5, ST8SIA1, STAT3, STAT6, STXBP5L, SUV39H2, SYNPO2L, TAF11, TBC1D13, TEAD4, TERF2, TERT, TESC, TGIF2, TGM2, TMEM250, TNFSF11, TP53BP1, TRAPPC12, TRIAP1, TRIM24, TRIM54, TSNAXIP1, TSPO, TUBE1, TYROBP, UBA6, UBE2J1, UCP1, UGT2B15, VPS18, ZBTB7A, ZNF580, ZRANB3

Column: mmc5.xlsx-h_all_v2022_1_Hs_symbols-Unnamed_932
Genes (169): ACBD5, ACD, ADA2, AICDA, AKAP6, ALS2, APP, ARHGEF7, ARMCX1, ATF1, ATP5PO, ATP7B, B3GALT4, BACH2, BANP, BCAR3, BCL7A, BST2, BUB1B, CALCR, CASP4, CASS4, CAT, CAV1, CBFA2T3, CCDC93, CCNJL, CD28, CD34, CD38, CDCA8, CDH1, CEACAM6, CHMP1A, CHPF, CLMN, DCAF5, DLL4, DUXA, ELP2, ERO1B, ESPL1, FGF17, GCC2, GGTLC1, GHRL, GJC2, H3C12, HCN3, ITGB1BP1, KANSL3, KBTBD6, KDM3A, KIF13A, KIF20B, KIRREL3, KLHL22, KMO, KNTC1, KRT77, LEF1, LIMS2, LIN28A, MAGED1, MAP2K4, MRPL14, MS4A1, MT-CO2, MYO9A, MYOCD, NEK3, NFKBIL1, NOS3, NOTCH1, NR1H4, NRP2, NRXN1, NTF3, OASL, OR10W1, OR5K2, P2RX1, P2RX7, P2RY1, PARD3, PCBP1, PDE8A, PDZD7, PIH1D1, PITX2, PLN, PNP, POR, PPP4R3B, PRC1, PRDM11, PRKAA1, PRKCH, PROX1, PRRX1, PTEN, PTPA, PUM3, RAB11A, RAC3, RANBP17, RPL31, RPL7, RPS13, RPS27A, RUNX3, RWDD1, SAR1B, SDHA, SEMA5A, SHANK3, SIDT2, SIRT7, SLC12A6, SLC22A4, SLC5A2, SLC6A6, SLC7A1, SLC8B1, SLPI, SMARCA2, SP100, SPI1, SRF, SRP19, SSRP1, STC1, STC2, STIM1, STK33, STX18, TAF12, TAOK3, TBX20, TEAD3, TESK1, TGFB1, TGFBR2, THBS1, TIMP1, TLR7, TMCO6, TMEFF1, TMEM106B, TMSB4X, TNFRSF11A, TPD52, TRA2B, TRAPPC9, TREM2, TRIAP1, TRIM21, TRIM36, TRPM1, TRPM4, TYRP1, UCP2, UGT2B17, USP14, USP28, WDR93, ZC3HC1, ZFAND5, ZNFX1

Column: mmc5.xlsx-h_all_v2022_1_Hs_symbols-Unnamed_933
Genes (162): ABCE1, ADGRE3, AIFM2, ALX4, AMBRA1, ATG5, ATP1A1, ATP1B1, ATP6V0A1, ATP7B, ATRIP, AURKA, B3GALNT1, BAG3, BCR, BPGM, BRCA2, CALCOCO1, CALM1, CAMK1, CAV2, CBFB, CCNF, CCNP, CD22, CD36, CDC42, CDH23, CDON, CELSR1, CEP135, CEP57, CHMP5, CLDN5, CORO1B, CTNNBIP1, DLGAP5, EAF2, EXOC6, FAM111A, FBXO31, FGF16, H3C10, HACD1, HERC5, INPP5E, JCHAIN, KAZN, KCNAB2, KCNE2, KCTD3, KIF1A, KLF7, LARS1, LRRC4B, LTB4R2, MAGEE1, METTL3, MME, MRGBP, MRPL14, MRPS26, MTG1, MYT1, NBN, NCBP3, NOTCH1, NPAS2, NPM1, NRP1, NRXN2, NSUN5, NTF4, NUDT1, OR2A42, P2RX7, P2RY1, P2RY2, P3H1, PAFAH1B1, PAK5, PDE3A, PDXK, PEX14, PHACTR4, PITX3, PKN1, PLP1, PLXNA3, POU2AF1, POU4F1, PPID, PPP2CA, PPP2R3C, PRC1, PTEN, QRSL1, RAB25, RAD9A, RADIL, RAG1, RBM8A, RHBDD2, RNASEH2B, RNASET2, RPL37A, RPS14, RPS28, RTN4R, RUNX1T1, SCAMP1, SH3GLB1, SIGLEC15, SIRT6, SLC15A3, SLC22A14, SLC22A17, SLC22A5, SLC30A1, SLC37A1, SLC39A10, SLC4A10, SLC5A3, SLC6A8, SLC7A2, SLIT2, SMARCA4, SMARCB1, SOCS1, SOCS2, SPARC, SPHK1, SPTA1, SRP54, SRPK2, SS18L2, STK3, SYT4, TAF13, TEF, TESK1, TFAP2D, TFRC, THBS1, THBS2, TIMP4, TLR9, TMSB4Y, TNFRSF10B, TOMM22, TRAF6, UBA52, UBR5, UCP3, UPK3A, USP10, USP29, VPS54, WLS, WNT4, WWOX, ZNF385D

Column: mmc5.xlsx-h_all_v2022_1_Hs_symbols-Unnamed_934
Genes (164): ABRAXAS1, AFTPH, ANKRD13A, ANO2, ASGR1, ASH1L, ASH2L, ATP1A2, B3GALT2, BAD, CABP1, CALM1, CAMK1D, CAPZA3, CASK, CASP5, CAT, CCDC88A, CCN3, CCP110, CD80, CDK13, CHMP6, CHP2, CKAP5, CLIC6, CXXC5, DHFR, DIXDC1, DNAI7, DTL, EDEM1, EIF3H, EIF5A2, EPB41L5, GALNT14, GAS7, GGTLC1, GRHL2, GSPT2, H3C2, HAUS7, HDAC3, HKDC1, IER3IP1, IGF2R, IL18R1, IQGAP1, KIF9, KIFC2, KLK6, KRIT1, LRRC4B, MARCKSL1, MICAL2, MINK1, MRPS24, MRPS26, MRTO4, MTHFD1, MTMR9, NAB1, NCAM2, NCK1, NECAB2, NIN, NKG7, NOLC1, NPHS1, NPPC, OR2AE1, OR2T27, OSM, P2RY4, PA2G4, PBXIP1, PCBP2, PDE2A, PDE3B, PDGFB, PDPR, PF4, PLAG1, PLP2, PLSCR1, POLA1, POU2F2, POU5F1, PRKCQ, PRMT6, PSEN1, PSMC5, PSMD9, PTGER3, PTK2, RAG2, RELN, RNF213, ROPN1, RORA, RORB, RPL38, RPL8, RPS15, RPS29, SCARB1, SELENOF, SEMA5B, SEPTIN4, SET, SHTN1, SLC25A37, SLC5A4, SLC6A9, SLC8A2, SLN, SMAD1, SMARCAL1, SMARCB1, SMARCC1, SMPD4, SOCS1, SOCS2, SPI1, SPN, SRP68, SS18, ST14, STK4, STYX, SYT17, TACR2, TAL1, TENM3, TFAP2A, TFAP4, TGFA, THBS4, TIA1, TLR2, TNF, TP63, TSC1, UBB, UBE2W, UBE3B, UFM1, UMOD, UNC5C, USP8, VAMP3, VAMP8, VASH2, VCP, VPS4B, WDR73, YOD1, ZDHHC3, ZFAND1, ZNF106, ZNF254, ZNF639, ZNF738, ZP3

Column: mmc5.xlsx-h_all_v2022_1_Hs_symbols-Unnamed_935
Genes (164): ADAM17, AICDA, AKAP5, ALB, ANTKMT, AP1AR, ARHGAP18, ATP1A3, ATP6AP1, AZU1, B3GALT1, BCAS3, BCL11A, BRD9, BST2, C5AR1, CBL, CBLB, CD27, CD38, CDC42BPG, CDK5R1, CDKL5, CEMIP, CEP295, CIRSR, CLDN1, CPNE5, CRACR2A, CRBN, CROCC, CYP26B1, DAZ3, DDRGK1, DYNC1H1, EPPIN, FGF18, FMNL3, FOXP3, FURIN, GREB1L, H4C1, HDAC7, HS2ST1, HYAL2, HYDIN, IFT140, JKAMP, KGD4, KRTAP4-3, KRTAP9-4, LUZP1, MAEL, MAGEL2, MCPH1, METTL18, MMP14, MMS19, MRPL39, MRPS15, MRPS24, MSI1, MTHFR, NAB2, NDFIP2, NDN, NDNF, NDUFS1, NMB, NME5, NOX4, NPM1, NPR1, NR2F2, NRCAM, NRP1, NUSAP1, OASL, OR2T35, OR4F16, P2RY6, PDE3A, PDE4B, PDGFA, PDZD7, PER2, PF4V1, PI4K2B, PIAS4, PLAC8, PPP2R1A, PPP2R5B, PRKAA2, PRKAG1, PRKAR1A, PRKCZ, PSEN2, PTGER4, PTGES, PTPN1, RAB8B, RALA, RBPJ, RGN, RNASEH2C, RNF114, RNF31, RNF40, RORB, RORC, RP1L1, RPL10, RPLP0, RPS16, RRBP1, RSPRY1, SAR1B, SASH3, SETMAR, SGK1, SHLD2, SLC25A12, SLC3A1, SLC5A5, SLC6A11, SLC8A1, SMAD3, SMURF1, SNCB, SOX18, SPHK1, SPINT1, SPRR2A, SRP72, SSNA1, STAT1, SULT2B1, SYCP3, TASL, TBX1, TCF12, TFAP2B, TGFB3, THRA, TIAL1, TJP2, TLR3, TLR9, TMEM203, TNFAIP6, TNRC6C, TP63, TRPC7, TSPYL2, UBC, USF1, USP31, VRK2, WAC, WNT3A, ZC3H12A, ZFHX4, ZNF219, ZNF596

Column: mmc5.xlsx-h_all_v2022_1_Hs_symbols-Unnamed_936
Genes (161): AKAP4, ANAPC11, ARRB2, ASCC2, ASS1, ATAT1, ATF3, ATM, ATP12A, ATP2A1, ATP7A, ATXN7, BPI, BTBD1, C19orf33, C1QBP, CBR1, CD86, CDC23, CFAP46, CHMP1A, CHMP1B, CHST11, CPEB1, CTDSPL2, CUL7, CYCS, CYP7B1, DAZ2, DBF4B, DCHS1, DDX19A, DHFR, DNAJA3, E2F8, EFL1, EHMT1, EIF5A2, ENTPD6, EQTN, ESRP2, FAM110C, FGD3, GLYATL1, H4C4, HDAC3, HYAL2, IMMP2L, IQGAP1, KCNK10, KRTAP4-1, LRTM1, MACROH2A1, MEX3C, MMP15, MRPS11, MRPS15, MRRF, MT-ND1, MTMR4, MYRF, NCOA4, NDP, NMBR, NPR3, NRTN, NRXN1, NUP62CL, OR4A47, P2RY11, PAK1, PARP14, PARVA, PAX8, PCBP2, PCNT, PDE3B, PDGFB, PDGFRB, PGF, PHF20, PIK3R3, PLA2G4C, PML, POU3F2, PPP2R5C, PRKAB1, PRKDC, PSAP, PSEN1, PSMD10, PTAFR, PTPN2, RAB11FIP3, RAB2B, RAB3D, RAET1G, RAP1A, RAPGEF2, RARG, RIN2, RNF150, RORC, RPL10, RPL12, RPLP1, RPS17, RTN1, RTN4, RUNX3, SCIN, SEMA4A, SERPINA6, SFRP1, SLC22A13, SLC4A7, SLC6A1, SLC6A13, SLC6A3, SLC8A3, SLK, SMARCC1, SMARCC2, SMG8, SNAP25, SNCA, SPC25, SPHK1, SQSTM1, SRI, STAT2, STAT3, STK11, STRADB, TBL1X, TBX22, TBX5, TBXT, TDP2, TERF2IP, TFAP2C, TFPI, TGFBR1, THRB, TLR4, TM7SF3, TMEM67, TNFRSF12A, TNFSF4, TNR, TP53INP1, TRADD, TRIM21, UACA, UBA1, UBE3D, USP1, USP37, VPS35, VPS72, WDR19

Column: mmc5.xlsx-h_all_v2022_1_Hs_symbols-Unnamed_937
Genes (163): ACRV1, ACTN1, ADAM17, ADGRB1, AHI1, AHSP, AIMP1, ANXA8, APLN, ASIC1, ATF4, ATP1A4, ATP7A, B2M, BLM, BNIP2, BRCA1, BRSK2, BTK, C11orf97, CARMIL1, CBLB, CCR2, CD1D, CD34, CD40, CDK1, CDK5R1, CDK5RAP3, CDKL3, CHFR, CHRD, CLEC6A, CLEC7A, CLSTN3, CTTNBP2, DACT1, DEFB104B, ERBIN, FGFRL1, FRAS1, FZD3, FZD5, GJC2, GPAA1, GTF2IRD1, H4C6, HAND1, IER5, IFT57, IKBKG, IL20, KIF1A, KRTAP4-5, LARP7, LATS1, LDHAL6B, LIMD1, MAPKAPK5, MLST8, MMP16, MRPS11, MRPS9, MSN, MT-ND2, MTMR2, NCOA5, NDUFB9, NDUFS3, NEUROG3, NIN, NONO, NPPA, NPY5R, NR1D1, NRP1, NTF3, NTN1, NUMB, OR2S2, OR4C45, PAH, PARL, PCLAF, PDE4B, PDE8A, PDGFC, PDLIM1, PENK, PEX5L, PHB1, PHF10, PLEC, PLPP1, PNPLA3, PNPT1, POLG, POLRMT, POR, POU4F1, PPARA, PRKAB2, PRKCA, PSMD6, PTBP1, PTCH1, PTGIS, PTPN1, RARA, RFK, RIF1, RO60, RPL19, RPLP2, RPS13, RPS19, RPS3, RTN2, SCYL1, SEMA3E, SEMA6D, SHROOM4, SIRT6, SLC4A8, SLC6A2, SLC7A1, SLC9A1, SLF1, SLURP1, SMARCC2, SMARCD1, SNCA, SNX4, SOST, SPTBN4, SQSTM1, SRC, SRD5A3, SRGAP3, STAT3, STIM1, STX4, TAF1, TAF9B, TBP, TBX20, TBXA2R, TFAP4, TGFB1, TGFBRAP1, THY1, TMEM258, TNF, TPBG, TREM2, TSPO, UBE2D3, VCAM1, VPS13C, VPS28, ZMYM1, ZNF621, ZNRF1

Column: mmc5.xlsx-h_all_v2022_1_Hs_symbols-Unnamed_938
Genes (162): ABCF3, ACSM3, ACTC1, ACTN1, ACVRL1, ADAMTS9, AGBL2, AP1S2, ARHGEF7, ATG5, ATOH1, ATP2A2, ATP5F1B, ATP6V0D1, AXL, B3GNT5, C11orf24, CAV1, CBFB, CD101, CD200, CD3E, CD40LG, CDC16, CDHR2, CDK16, CDS2, CDYL, CEP290, CFLAR, CHMP5, CHST2, CLOCK, CORO1B, CRBN, CSRP3, DCUN1D2, DLGAP5, DUOX2, FBXO31, FXYD7, GDAP1, GET4, H4C12, HDAC9, HECW2, HNF1B, INAVA, JPH1, KAT5, KRTAP4-3, KRTAP5-3, MAP1LC3B2, MAP2K6, MAPK1, MAPKAPK2, MAPT, MARK4, MED31, MELK, METTL14, MRPS6, MRPS9, MT-ND3, MTUS1, NDN, NEDD9, NME1, NOS1, NR1D1, NRAS, NTRK2, NUDT1, OR5H14, OR6N2, PABPC4, PAK2, PANK3, PAWR, PCBP4, PDE4D, PDGFD, PDGFRA, PFDN5, PIAS4, PIGV, PIWIL1, PLP1, PLPP2, PMPCB, POU1F1, POU4F2, PPARG, PPP1R9A, PSMD12, PTEN, PUS7, QRSL1, RALGPS2, RARRES2, RETN, RIPK1, RNF8, RPAIN, RPL22, RPS14, RPS2, RPS21, S1PR4, SAPCD2, SCAND1, SERPINE2, SFRP2, SHC1, SLC25A20, SLC38A2, SLC6A3, SLC6A4, SLC8A2, SLC9A2, SMARCD1, SMARCD2, SMC3, SNTA1, SOS1, SPHK1, SRF, SRMS, SSB, STAT4, STK3, SUCNR1, SYTL1, SYTL2, TACO1, TAF7, TAGLN, TAOK3, TBX2, TCAF1, TFCP2, THBS1, TICAM2, TIE1, TJP1, TMBIM4, TMED9, TNFAIP3, TNFRSF1B, TNFRSF4, TPM1, TRIB3, TRIM46, TTYH1, VCP, VGF, VPS50, WFS1, XCL2, YBX3, ZBTB7A, ZNF704

Column: mmc5.xlsx-h_all_v2022_1_Hs_symbols-Unnamed_939
Genes (163): A4GALT, ACTG1, ACTR3C, AKIRIN2, AP1G2, ATP2A3, ATP6V1D, ATP6V1G1, BACH1, BCAS3, BRINP2, BTC, C3AR1, CALM2, CBX4, CCL3L3, CD28, CD33, CD44, CD81, CDY2A, CEMIP, CEP290, CKAP5, CMTM6, CNOT9, CSPP1, DNAI2, DPH7, DTNBP1, EPCAM, FBXO40, FERMT1, FMN2, FUZ, FXYD6, GALNT9, GET1, GINS1, GJD2, H4C11, HACE1, HDAC3, IL23A, ING5, IQGAP1, KCNAB2, KLF5, KRTAP4-2, LARS1, LILRA5, LRRC4B, LRRN3, MAPK3, MARS2, MPHOSPH8, MPZ, MRPS5, MRPS6, MT-ND4, MTIF2, MTMR1, MTSS1, MZB1, NAE1, NEFL, NEIL1, NKX2-1, NLGN3, NME2, NOS2, NOX4, NR2F1, NSD1, NTF3, NTRK3, ONECUT2, OR5H15, OR6K2, OSMR, PAK3, PAX1, PDCD5, PF4, PFKFB2, PHLDB2, PIK3CG, PLAAT4, PLPP3, PLS1, POLRMT, POU2F1, POU3F2, PPP2R5D, PREPL, PRKCD, PRR5, PSG9, PTGIR, PTGS2, PTH, PTPN11, PTPN3, PTRH2, RAB39A, RELA, RERE, RPL24, RPS24, RPS26, RPS3, RPTOR, RREB1, SARS1, SCARF1, SERPINA1, SERPINH1, SETD5, SGPL1, SHMT1, SLC6A4, SLC8A1, SLC9A3, SMARCD2, SMARCD3, SOCS1, SOS2, SOX13, SPHK2, SPIN2B, SQSTM1, SRI, SRPK1, SRPK2, STAT5A, STK32B, STK4, TARBP2, TBX5, TENM2, TERF2, TEX15, TFDP3, TLR7, TNFSF13, TNFSF14, TP53, TRIM33, TSLIG2, TSPO, TXK, UBA5, UBE2D4, UBR5, VAC14, VEGFA, WAS, WDR5, YTHDF2, ZDHHC2, ZFAND2A, ZFP36L1, ZNF593

Column: mmc5.xlsx-h_all_v2022_1_Hs_symbols-Unnamed_940
Genes (163): ABHD6, ADIPOQ, AP1M1, API5, ASAP3, ATOH1, ATP5MF, ATP7B, ATXN2, BAG6, BRSK2, BSG, CAV3, CBLN1, CCNB1, CDC16, CDK11B, CDK17, CHMP3, COX16, CPNE3, CTDSPL2, CUL7, DSCAML1, EVL, FANCI, FGF23, FOXL2, FXYD5, GAL3ST4, GALR2, GINS4, H4C3, IL27RA, KIF16B, KIF23, KRTAP3-3, KSR1, LEPROT, LHX3, LPXN, LRRC49, LRSAM1, MAPK8, MARS2, MAS1, MBIP, MEIG1, METTL13, MIB1, MRC1, MRPL41, MRPS5, MT-ND4L, MYH4, NBR1, NEFL, NEK11, NEUROD2, NEXN, NFE2L3, NKD2, NME3, NMUR2, NOLC1, NOS3, NR2F2, NRP2, NTRK1, NUCKS1, NYNRIN, OR2T7, OR5K3, ORMDL1, OTUD6B, PAM, PAX2, PDE8B, PDGFA, PDIA4, PELI1, PF4V1, PFKL, PIK3R1, PLAC8, PLXNA1, PON2, POU2F2, PPARG, PPM1A, PPP2R5E, PRDX1, PRKAG1, PRKCE, PRKN, PSKH1, PTAFR, PTGS2, PTPN12, PTPN9, QKI, RB1, RC3H2, RIPK2, RIPOR2, ROR2, RPL30, RPN1, RPS25, RPS3A, RREB1, RXRA, SERPINA7, SERPINB7, SETMAR, SLAMF8, SLC34A1, SLC6A6, SLC9A1, SLC9A5, SMARCD3, SMARCE1, SPG11, SRCIN1, SRPK2, STAC, STAT5B, STYK1, SYK, TACO1, TAF10, TBX6, TENT5C, TERT, TEX14, THY1, TIGAR, TJP1, TMCO1, TMEM259, TMOD1, TNFSF9, TP73, TPR, TRIB3, TRIM4, TRIM68, TRIP6, TRPV2, TYK2, UCHL5, VEGFB, VPS11, WFS1, XBP1, YBX1, ZBTB7B, ZDHHC6, ZFP36L1, ZFP36L2, ZIC4, ZNF212, ZNF680
